Gene lists read by software from the paper's tables and supplementary files (Rummagene). Names were converted to human gene symbols, whatever the organism studied; row order is not kept.

Genes (8): AREG, IFNG, IL10, IL33, IL33R, NFKB2, PTGS2, TLR3
Column: PAI-32-51-s007.docx-0-Variable
Caption: aspirates (NPAs) were obtained at admission by a standard, routine technique (described in Appendix **S1**)  App S1  Click here for additional data file

Paper: PMC7818223
